Paper: PMC7333371 (part 1 of 3)
Gene lists read by software from the paper's tables and supplementary files (Rummagene). Names were converted to human gene symbols, whatever the organism studied; row order is not kept.

Column: 13059_2020_1990_MOESM1_ESM.xlsx-Table_S5-Table_S5_CS_genes_conserved_in_mammals
Caption: the CellAge genes (p < 0.05, Fisher’s exact test with BH correction) (Additional file **1**)  Excel file containing Supplementary Tables S1-S48
Genes (276): AAK1 ABI3 ACLY ADCK5 AGT AKR1B1 AKT1 ALOX15B AR ARPC1B ASF1A ASPH ATF7IP ATM AURKA AXL BAG3 BCL6 BHLHE40 BLK BLVRA BMI1 BRAF BRCA1 BRD7 BTG3 CAV1 CAVIN1 CBX7 CBX8 CCN1 CCND1 CDK1 CDK18 CDK2AP1 CDK4 CDK6 CDKN1A CDKN1B CDKN1C CDKN2A CDKN2AIP CDKN2B CEBPB CENPA CHEK1 CIP2A CKB CPEB1 CSNK1A1 CSNK2A1 CTNNAL1 CXCL1 CXCL8 DDB2 DEK DGCR8 DHCR24 DHX9 DLX2 DPY30 DUSP16 DUSP3 E2F1 EHF ENDOG EPHA3 ERRFI1 ETS1 ETS2 EWSR1 EZH2 FASTK FBXO31 FOS FOXM1 FOXO3 FXR1 G6PD GAPDH GATA4 GKN1 GLB1 GNG11 GRK6 HDAC1 HDAC4 HEPACAM HIVEP1 HJURP HK3 HMGB1 HRAS HSPA5 HSPB2 ID1 ID4 IFNG IGFBP1 IGFBP3 IGFBP5 IGFBP6 IL1A ING1 ING2 IRF3 IRF5 IRF7 ITGB4 ITPK1 ITPKB ITSN2 KCNJ12 KDM4A KDM5B KL KSR2 LATS1 LEO1 LGALS3 LIMA1 LIMK1 MAD2L1 MAGEA2 MAGOH MAGOHB MAP2K1 MAP2K2 MAP2K3 MAP2K6 MAP2K7 MAP3K6 MAP3K7 MAP4K1 MAPK12 MAPK14 MAPKAPK5 MAST1 MATK MCL1 MCRS1 MDH1 MECP2 MMP9 MOB3A MORC3 MVK MXD4 MYC MYLK NADK NANOG NDRG1 NEK1 NEK4 NEK6 NFE2L2 NINJ1 NOTCH3 NOX4 NR2E1 NTN4 NUAK1 OTX2 P3H1 PAK4 PATZ1 PBRM1 PCGF2 PDCD10 PDIK1L PDPK1 PDZD2 PEBP1 PEX19 PIAS4 PIK3C2A PIK3R5 PIM1 PKM PLA2R1 PML PMVK PNPT1 POT1 POU5F1 PPM1B PPM1D PRKCD PRKCH PRMT6 PROX1 PRPF19 PSMB5 PSMD14 PTTG1 RAD21 RAF1 RB1 RBP2 RBX1 RNASEL RPS6KA6 RSL1D1 RUNX1 RUVBL2 SELENOH SENP1 SENP2 SENP7 SERPINE1 SFN SGK1 SIK1 SIN3B SIRT1 SIRT6 SIX1 SLC13A3 SLC16A7 SMARCA4 SMARCB1 SMG1 SMURF2 SNAI1 SOCS1 SOD1 SORBS2 SOX2 SOX5 SP1 SPIN1 SPOP SRC SREBF1 SRSF1 STAT5B STK32C STK40 SUPT5H SYK TACC3 TBX2 TERF2 TERT TFAP4 TFDP1 TGFB1I1 TLR3 TMSB4X TNFSF13 TNFSF15 TOP1 TP53 TP63 TPR TRIM28 TRPM8 TXN TXNIP TYK2 UBTD1 USP1 VEGFA VENTX WNT16 WNT2 WRN WT1 WWP1 XAF1 YAP1 YPEL3 ZFP36 ZMAT3 ZNF148

Column: 13059_2020_1990_MOESM1_ESM.xlsx-Table_S5-Unnamed_1
Caption: the CellAge genes (p < 0.05, Fisher’s exact test with BH correction) (Additional file **1**)  Excel file containing Supplementary Tables S1-S48
Genes (272): AAK1 ABI3 ACLY ADCK5 AGT AKR1B1 AKT1 ALOX15B AR ARPC1B ASF1A ASPH ATF7IP ATM AURKA AXL BAG3 BCL6 BHLHE40 BLK BLVRA BMI1 BRAF BRCA1 BRD7 BTG3 CAV1 CAVIN1 CBX7 CBX8 CCN1 CCND1 CDK1 CDK18 CDK2AP1 CDK4 CDK6 CDKN1A CDKN1B CDKN1C CDKN2A CDKN2AIP CDKN2B CEBPB CENPA CHEK1 CIP2A CKB CPEB1 CSNK1A1 CSNK2A1 CTNNAL1 CXCL1 CXCL8 DDB2 DEK DGCR8 DHCR24 DHX9 DLX2 DPY30 DUSP3 E2F1 EHF ENDOG EPHA3 ERRFI1 ETS1 ETS2 EWSR1 EZH2 FASTK FBXO31 FOS FOXM1 FOXO3 FXR1 G6PD GAPDH GATA4 GKN1 GLB1 GNG11 GRK6 HDAC1 HDAC4 HEPACAM HIVEP1 HJURP HK3 HMGB1 HRAS HSPA5 HSPB2 ID1 ID4 IFNG IGFBP1 IGFBP3 IGFBP5 IGFBP6 IL1A ING1 ING2 IRF3 IRF5 IRF7 ITGB4 ITPK1 ITPKB ITSN2 KCNJ12 KDM4A KDM5B KL KSR2 LATS1 LEO1 LGALS3 LIMA1 LIMK1 MAD2L1 MAGEA2 MAGOH MAGOHB MAP2K1 MAP2K2 MAP2K3 MAP2K6 MAP2K7 MAP3K6 MAP3K7 MAPK12 MAPK14 MAPKAPK5 MAST1 MATK MCL1 MCRS1 MDH1 MECP2 MMP9 MOB3A MORC3 MVK MXD4 MYC MYLK NADK NANOG NDRG1 NEK1 NEK4 NEK6 NFE2L2 NINJ1 NOTCH3 NOX4 NR2E1 NTN4 NUAK1 OTX2 P3H1 PAK4 PATZ1 PBRM1 PDCD10 PDIK1L PDPK1 PDZD2 PEBP1 PEX19 PIAS4 PIK3C2A PIK3R5 PIM1 PKM PLA2R1 PML PMVK PNPT1 POT1 POU5F1 PPM1B PPM1D PRKCD PRKCH PRMT6 PROX1 PRPF19 PSMB5 PSMD14 PTTG1 RAD21 RAF1 RB1 RBP2 RBX1 RNASEL RPS6KA6 RSL1D1 RUNX1 RUVBL2 SELENOH SENP1 SENP2 SENP7 SERPINE1 SFN SGK1 SIK1 SIN3B SIRT1 SIRT6 SIX1 SLC13A3 SLC16A7 SMARCA4 SMG1 SMURF2 SNAI1 SOCS1 SOD1 SORBS2 SOX2 SOX5 SP1 SPIN1 SPOP SRC SREBF1 SRSF1 STAT5B STK32C STK40 SUPT5H SYK TACC3 TBX2 TERF2 TERT TFAP4 TFDP1 TGFB1I1 TLR3 TMSB4X TNFSF13 TNFSF15 TOP1 TP53 TP63 TPR TRIM28 TRPM8 TXN TXNIP TYK2 UBTD1 USP1 VEGFA VENTX WNT16 WNT2 WRN WT1 WWP1 XAF1 YAP1 YPEL3 ZFP36 ZMAT3 ZNF148

Column: 13059_2020_1990_MOESM1_ESM.xlsx-Table_S5-Unnamed_2
Caption: the CellAge genes (p < 0.05, Fisher’s exact test with BH correction) (Additional file **1**)  Excel file containing Supplementary Tables S1-S48
Genes (22): BRD7 CHEK1 CIP2A DEK EWSR1 HDAC1 HMGB1 KDM4A KDM5B LATS1 MORC3 NEK4 NFE2L2 NR2E1 PDCD10 PIK3C2A POT1 PTTG1 RAD21 SGK1 SLC16A7 TLR3

Column: 13059_2020_1990_MOESM1_ESM.xlsx-Table_S5-Unnamed_3
Caption: the CellAge genes (p < 0.05, Fisher’s exact test with BH correction) (Additional file **1**)  Excel file containing Supplementary Tables S1-S48
Genes (127): ABI3 ACLY ADCK5 AGT AKR1B1 ASF1A BAG3 BCL6 BMI1 BRCA1 BRD7 BTG3 CBX7 CCN1 CDK18 CDK4 CHEK1 CIP2A CSNK2A1 CTNNAL1 CXCL8 DEK DGCR8 DHCR24 DHX9 DPY30 DUSP16 E2F1 EHF ERRFI1 ETS2 EWSR1 EZH2 FASTK FBXO31 FOXO3 FXR1 G6PD GRK6 HDAC1 HEPACAM HMGB1 HSPA5 IFNG IL1A IRF3 IRF5 ITGB4 ITPK1 KDM4A KDM5B KL LATS1 LEO1 LIMA1 LIMK1 MAGOHB MAP2K2 MAP3K6 MAP4K1 MAPK14 MAST1 MATK MCRS1 MDH1 MECP2 MMP9 MORC3 MVK NEK4 NFE2L2 NOTCH3 NR2E1 NUAK1 PATZ1 PBRM1 PCGF2 PDCD10 PDIK1L PDZD2 PEBP1 PIK3C2A POT1 POU5F1 PPM1B PRKCD PRMT6 PROX1 PRPF19 PTTG1 RAD21 RSL1D1 SENP1 SENP2 SERPINE1 SFN SGK1 SIK1 SIN3B SLC13A3 SLC16A7 SMARCA4 SMARCB1 SMURF2 SORBS2 SP1 SPIN1 SPOP SRC STK32C STK40 SUPT5H TBX2 TFAP4 TGFB1I1 TLR3 TP53 TPR TRIM28 TRPM8 TXNIP TYK2 USP1 WNT16 WWP1 ZMAT3 ZNF148

Column: 13059_2020_1990_MOESM1_ESM.xlsx-Table_S8-Table_S8_CellAge_genes_overlapping_with_pro-longevity_and_anti-longevity_genes
Caption: the CellAge genes (p < 0.05, Fisher’s exact test with BH correction) (Additional file **1**)  Excel file containing Supplementary Tables S1-S48
Genes (40): AKT1 ATM CAV1 CDKN1A CHEK1 DHX9 DUSP16 EPHA3 EZH2 FOXM1 G6PD GAPDH GATA4 GNG11 HDAC1 HSPA5 KDM5B KL LATS1 MAGOH MAGOHB MVK NFE2L2 NOTCH3 PDPK1 PPM1D PRKCD SGK1 SIRT1 SIRT6 SLC13A3 SMG1 SOD1 TERF2 TERT TOP1 TP53 TP63 TXN WWP1

Column: 13059_2020_1990_MOESM1_ESM.xlsx-Table_S18-Unnamed_2
Caption: the CellAge genes (p < 0.05, Fisher’s exact test with BH correction) (Additional file **1**)  Excel file containing Supplementary Tables S1-S48
Genes (40): ABI3 AR ASPH AURKA BMI1 BRCA1 CCN1 CDK1 CDKN1A CDKN2A CDKN2B CPEB1 CXCL1 CXCL8 DDB2 DHCR24 EPHA3 EZH2 FOXM1 HJURP HK3 ID1 IGFBP3 IGFBP6 KCNJ12 MAD2L1 MAP4K1 MATK NOX4 PIK3R5 PIM1 PTTG1 SERPINE1 SIK1 SNAI1 SOX2 SYK VEGFA VENTX ZMAT3

Column: 13059_2020_1990_MOESM1_ESM.xlsx-Table_S20-Unnamed_2
Caption: the CellAge genes (p < 0.05, Fisher’s exact test with BH correction) (Additional file **1**)  Excel file containing Supplementary Tables S1-S48
Genes (238): AASS ADAM23 AEBP1 AHNAK2 AMPH ANGPTL4 ANLN APOBEC3B APOC1 ARHGAP11A ASF1B ASPM AURKA AURKB BAIAP2L1 BGN BIRC5 BRCA1 BRIP1 BUB1 BUB1B C11orf96 C3 C5orf46 CALCOCO1 CASP1 CCN2 CCNB1 CCNB2 CDC20 CDC45 CDC6 CDCA2 CDCA5 CDCA8 CDH11 CDK1 CDKN1A CDKN2A CDKN2B CDKN3 CDT1 CENPE CENPF CENPM CENPU CEP55 CKAP2L CKS2 CLDN1 CLDN11 CLIP3 CLSPN CNRIP1 COL8A1 CRYAB CXCL12 CYFIP2 CYTL1 DDB2 DDIAS DDIT4L DEPDC1B DHRS7 DIO2 DLGAP5 DPP4 DPYSL4 DTL E2F2 E2F8 EDIL3 EDN1 EFEMP1 EIF4EBP1 EMILIN1 ENC1 ENPP2 EPHA4 ESPL1 ETV4 ETV7 EZH2 FAM111B FAS FHL1 FLNC FN1 FOXM1 FST GADD45A GDF15 GEM GINS1 GINS2 GLMP GNG2 GPNMB GTSE1 HELLS HJURP HLA-B HMGB3 HMMR HTRA1 HTRA3 IFI27 IGFBP3 IGFBP7 INPP5D IRAG1 ISG15 ITGB5 KCNMB4 KCTD16 KIF11 KIF14 KIF15 KIF18B KIF20A KIF23 KIF2C KIF4A KIFC1 KNL1 L1CAM LMOD1 LOX LPCAT2 LRRN3 LSAMP LUM MAD2L1 MAMDC2 MASP1 MCM10 MCM2 MCM4 MELK MGARP MKI67 MLPH MNS1 MYBL2 NCAPG NCAPH NEK2 NETO2 NPC2 NT5DC2 NUF2 NUSAP1 ODC1 OLFML3 ORC1 ORC6 P3H2 PAMR1 PAPSS2 PAQR4 PCDH10 PCDHB2 PCDHB8 PCLAF PCOLCE PDCD1LG2 PFKP PHGDH PIM1 PKMYT1 PLAAT4 PLAT PLK1 PLK4 PLSCR4 PLXDC2 POLQ POSTN PRR11 PRR16 PRSS23 PRXL2A PTTG1 PTX3 PYCARD RAB6B RAD51 RAD51AP1 RAD54L RBM24 RCN3 RMI2 RND3 RRM2 SACK1D SAPCD2 SCD SCD5 SCG2 SERINC2 SERPINF1 SHCBP1 SLC1A3 SLC38A5 SLC7A5 SLIT2 SOCS2 SPAG5 SPATA18 SPC25 STC1 SUGCT SYT1 TENT5C TGM2 THBS1 TIMP2 TIMP3 TK1 TMEM119 TMEM178B TMEM35A TMEM45A TNFRSF10B TNFRSF1B TOP2A TPX2 TRIM22 TRIP13 TROAP TSPAN13 TTK TYMS UBE2C ZFHX4 ZMAT3 ZNF711 ZWINT

Column: 13059_2020_1990_MOESM1_ESM.xlsx-Table_S22-Table_S22_List_of_TSGs_selected_from_protein_coding_genes_from_the_TSGene_2_0_Database_https_bioinfo_uth_edu_TSGene_index_html
Caption: the CellAge genes (p < 0.05, Fisher’s exact test with BH correction) (Additional file **1**)  Excel file containing Supplementary Tables S1-S48
Genes (1012): ABCG2 ABI2 ACHE ACVR1C ACY1 ADAMTS18 ADAMTS8 ADAMTS9 ADARB1 ADPRH AFAP1L2 AGTR1 AHCYL1 AHNAK AHR AHRR AIF1 AIM2 AIMP1 AIMP2 AIP AJAP1 AKAP12 AKR1B1 ALDH1A2 ALOX15 ALOX15B ALPL AMER1 AMH ANAPC1 ANGPTL4 ANP32A ANXA1 ANXA7 APAF1 APC ARB2A ARF1 ARG1 ARHGAP29 ARHGEF12 ARID1A ARID2 ARL11 ARL6IP5 ARMC10 ARMC5 ASCL1 ASS1 ASXL1 ATF3 ATM ATMIN ATR AXIN1 AXIN2 AZGP1 BANP BAP1 BARD1 BASP1 BATF2 BAX BBC3 BCL10 BCL2L11 BCL6B BCORL1 BCR BECN1 BEX2 BHLHE41 BICRA BIK BIN1 BLCAP BLID BLM BLNK BMAL1 BMF BMP10 BMP2 BMP4 BMPR1A BMPR2 BNIP3L BRCA1 BRCA2 BRD7 BRF1 BRINP1 BRMS1 BRSK1 BTG2 BTG3 BTG4 BTK CABLES1 CACNA2D3 CADM1 CADM2 CADM3 CADM4 CAMK2N1 CAMTA1 CAPG CASP2 CASP5 CASP8 CAT CAV1 CAVIN3 CBFA2T3 CBL CBX5 CCAR1 CCAR2 CCDC136 CCDC154 CCN2 CCN6 CCNC CCNDBP1 CD4 CD44 CD82 CDC73 CDCP1 CDH1 CDH11 CDH13 CDH17 CDH4 CDH5 CDK2 CDK2AP1 CDK6 CDKN1A CDKN1B CDKN1C CDKN2A CDKN2B CDKN2C CDO1 CDX2 CEACAM1 CEBPA CEBPD CFTR CHD1 CHD5 CHEK1 CHEK2 CHFR CHST10 CHUK CIC CITED2 CIZ1 CLDN1 CLDN23 CLU CMTM3 CMTM5 CNDP2 CNN1 CNOT3 CNTNAP2 COP1 COPS2 CPNE7 CREB3L1 CREBBP CREM CRIPTO CRNN CSF2 CSMD1 CSNK1A1 CSRNP1 CST5 CST6 CTCF CTCFL CTDSPL CTNNA2 CTNNA3 CTNNBIP1 CTNND1 CUL1 CUL2 CUL5 CUX1 CXCL10 CXCL12 CXCL14 CXCR2 CXXC4 CXXC5 CYB561D2 CYB5A CYB5R2 CYGB CYLD DAB2 DAB2IP DACH1 DACT1 DAPK1 DAPK2 DAPK3 DCC DCDC2 DCLRE1A DCN DCUN1D3 DDB2 DDR2 DDX3X DEFB1 DENND2B DENND2D DEUP1 DFFA DIABLO DICER1 DIDO1 DIRAS1 DIRAS3 DKK1 DKK3 DLC1 DLEC1 DLG1 DLK1 DMBT1 DMD DMTF1 DNAI7 DNAJA3 DNAJB1 DNAJB4 DNAJC11 DND1 DNMT1 DNMT3A DNMT3B DOK1 DOK2 DOK3 DPH1 DPP4 DSC3 DSP DUSP1 DUSP22 DUSP26 DUSP5 DUSP6 DUSP9 E2F1 E2F2 E2F3 EAF1 EAF2 EBF3 ECRG4 ECT2 EDA2R EDNRB EED EEF1A1 EEF1E1 EFNA5 EGLN1 EGLN3 EGR1 EGR2 EHD3 EHF EI24 EIF3F ELOA EMP1 EMP2 EPAS1 EPB41 EPB41L3 EPHA1 EPHA2 EPHA3 EPHB2 EPHB3 EPHB4 EPHB6 ERBB4 ERF ERRFI1 ESR1 ESR2 ESRP1 ESRRB ETS2 ETV6 EXT1 EXT2 EXTL1 EXTL2 EXTL3 EYA4 EZH1 EZH2 FABP3 FADD FANCG FAS FAT1 FAT4 FBLN1 FBP1 FBXL13 FBXO25 FBXO31 FBXO32 FBXW7 FH FHIT FHL1 FLCN FLNA FLT3 FOXA1 FOXA2 FOXC1 FOXD3 FOXL2 FOXO1 FOXO3 FOXO4 FOXO6 FOXP1 FOXP3 FRK FRS3 FUS FXN FYRD1 FZR1 G0S2 GABARAP GADD45A GADD45B GADD45G GADD45GIP1 GALR1 GANAB GAS1 GATA4 GATA5 GBP1 GGNBP2 GJA1 GJB2 GKN1 GKN2 GLI1 GLIPR1 GLS2 GNAT1 GNMT GORAB GPC3 GPC5 GPRC5A GPX3 GREM1 GRIN2A GSDME GSK3B GSN GSTP1 GSTT1 GTPBP4 GUCY2C H2AX HACD4 HACE1 HBP1 HCAR2 HDAC1 HDAC3 HECA HEPACAM HIC1 HIF1A HINT1 HIPK2 HIRA HIVEP1 HIVEP3 HLTF HNF4A HOMER2 HOPX HOXB13 HPGD HRG HSP90B1 HSPB7 HSPD1 HTATIP2 HTRA1 HTRA2 HTRA3 ID4 IDH1 IER3 IFI16 IFT88 IGF1 IGF2R IGFALS IGFBP3 IGFBP4 IGFBP5 IGFBP7 IGFBPL1 IKZF1 IKZF2 IKZF3 IL17A IL17RD IL24 ILK ING1 ING2 ING3 ING4 ING5 INPP4B INTS6 IQGAP2 IRAG1 IRAG2 IRF1 IRF3 IRF4 IRF5 IRF8 IRX1 ISG15 ITGA5 ITGA7 ITGAV ITGB1 ITGB3 JDP2 JUP KANK1 KAT5 KCNRG KDM3A KDM3B KDM5A KDM6A KDM8 KIF1B KIF7 KISS1 KL KLF10 KLF4 KLF5 KLF6 KLK10 KLK6 KMT2C KRIT1 KRT19 L3MBTL4 LAT2 LATS1 LATS2 LEFTY1 LEFTY2 LGALS7 LHX4 LHX6 LIFR LIMA1 LIMD1 LIN9 LITAF LLGL1 LMNTD1 LOX LRIG1 LRIG3 LRP1B LRRC3B LRRC4 LSAMP LTF LXN LZTS1 MAD1L1 MADD MAL MAP2K4 MAP3K4 MAP3K8 MAP4K1 MAPK10 MAPK9 MARCKS MARVELD1 MAT2A MAX MBD4 MCC MCM9 MCPH1 MDC1 MEN1 MFSD2A MIA MIA2 MINDY3 MLH1 MLH3 MME MNT MOB1A MOB1B MSH2 MSMB MST1 MST1R MT1F MT1G MT1M MT2A MTAP MTSS1 MTUS1 MUS81 MXI1 MYBBP1A MYH9 MYO18B MYO1A MZB1 NAPEPLD NBN NCOA4 NCOA5 NDN NDRG1 NDRG2 NDRG4 NDST4 NEDD4 NEDD4L NEURL1 NF1 NF2 NFATC2 NFKB1 NGFR NHERF1 NINJ1 NIT2 NKX2-8 NKX3-1 NME1 NNAT NOL7 NOP53 NOTCH1 NOTCH2 NOTCH3 NPAS2 NPM1 NPRL2 NR0B2 NR1I2 NR2C2 NR4A1 NR4A3 NRBP1 NRCAM NRF1 NRSN2 NSD3 NTRK3 NUAK1 NUMB NUP98 NUPR1 OLFM4 ONECUT1 OPCML OSCP1 OSGIN1 PACRG PAEP PAFAH1B1 PAIP2 PALB2 PANO1 PANX2 PARK7 PARP1 PAWR PAX4 PAX5 PAX6 PBRM1 PCDH10 PCDH17 PCDH8 PCDH9 PCDHGC3 PCGF2 PDCD4 PDCD5 PDGFRL PDLIM4 PDS5B PDSS2 PDX1 PEA15 PEBP1 PEG3 PER2 PF4 PFN1 PGR PGRMC2 PHACTR4 PHB1 PHC3 PHF6 PHLDA2 PHLDA3 PHLPP1 PHLPP2 PHOX2A PIAS1 PIN1 PINX1 PIWIL2 PKD1 PKNOX1 PLA2G2A PLA2G7 PLA2R1 PLAAT2 PLAAT3 PLAAT4 PLAGL1 PLCB3 PLCD1 PLCE1 PLD1 PLEKHO1 PLK1 PLK2 PLK5 PLXNC1 PML PNN POU2F3 POU6F2 PPARA PPARG PPM1A PPM1L PPP1CA PPP1R1B PPP2CA PPP2CB PPP2R1B PPP2R2C PPP2R5C PPP3CC PRDM1 PRDM11 PRDM2 PRDM4 PRDM5 PRICKLE1 PRKAA1 PRKAA2 PRKAR1A PRKCB PRKCD PRKCE PRKN PRODH PROX1 PRR5 PTCH1 PTCH2 PTEN PTGDR PTPA PTPN1 PTPN11 PTPN12 PTPN13 PTPN2 PTPN23 PTPN6 PTPRC PTPRD PTPRJ PTPRK PTPRT PYCARD PYHIN1 RAB25 RAB7A RACK1 RAD23B RAD51C RANBP9 RAP1A RAP1GAP RARB RASAL1 RASAL2 RASL10A RASL10B RASL11A RASSF1 RASSF10 RASSF2 RASSF3 RASSF4 RASSF5 RASSF8 RB1 RB1CC1 RBBP7 RBBP8 RBL1 RBL2 RBM14 RBM38 RBM4 RBM5 RBM6 RBMS3 RBMX RBP1 RCHY1 RECK RHOA RHOB RHOBTB2 RIGI RINT1 RITA1 RNASEL RNASET2 RND3 RNF111 RNF144A RNF180 RNF8 RNH1 ROBO1 ROR2 RPA1 RPL10 RPL11 RPL5 RPRM RPS6KA2 RPS6KA6 RTN4 RTN4IP1 RUNX1 RUNX2 RUNX3 S100A11 S100A2 SAA1 SAFB SAFB2 SALL2 SALL4 SAMD9L SASH1 SCGB3A1 SCRIB SCUBE2 SCYL1 SDHA SDHB SDHD SEC14L2 SELENBP1 SEMA3B SEMA3F SERPINB5 SERPINI2 SETD2 SFN SFRP1 SFRP2 SFRP4 SFRP5 SGMS1 SH2B3 SH3GLB1 SHISA3 SHPRH SHQ1 SIAH1 SIK1 SIRT1 SIRT2 SIRT3 SIRT4 SIRT6 SKIL SKP2 SLC39A1 SLC39A4 SLC5A8 SLIT2 SLX4 SMAD2 SMAD4 SMARCA2 SMARCA4 SMARCB1 SMARCC1 SMCHD1 SMYD4 SOCS1 SOCS3 SOD2 SOX1 SOX11 SOX15 SOX7 SP100 SPARC SPARCL1 SPI1 SPINK7 SPINT2 SPOP SPRY2 SPRY4 SPTBN1 SRGAP3 SRPX SSBP2 ST13 ST7 STARD13 STAT1 STAT3 STAT5A STK10 STK11 STRADA STUB1 SUFU SUZ12 SYK SYNM SYNPO2 SYT13 TAGLN TANK TAT TBL2 TBX5 TCEAL7 TCF3 TCF4 TCF7L2 TCHP TES TET2 TFAP2A TFPI2 TGFB1 TGFBI TGFBR2 TGFBR3 TGM3 THBD THBS1 THRA THRB THSD1 THY1 TIMP3 TIPE2 TMEFF1 TMEFF2 TMEM127 TMPRSS11A TMPRSS6 TNFAIP3 TNFRSF10A TNFRSF10B TNFRSF12A TNFRSF18 TNFSF12 TNFSF9 TNK1 TOM1L2 TOPORS TP53 TP53BP1 TP53BP2 TP53INP1 TP63 TP73 TPTE2 TREX2 TRIM13 TRIM15 TRIM24 TRIM3 TRIM31 TRIM32 TRIM35 TRIM62 TRIT1 TSC1 TSC2 TSC22D1 TSG101 TSLP TSPAN13 TSPAN32 TSSC4 TTC4 TTF1 TUSC1 TUSC2 TWIST2 TXNIP UBE2QL1 UBE4B UBIAD1 UCHL1 UFL1 UHRF2 UIMC1 UNC5A UNC5B UNC5C UNC5D USP12 USP33 UVRAG VDR VEGFA VEZT VHL VIL1 VIM VPS53 VSNL1 VWA5A WDR11 WDR48 WFDC1 WIF1 WNK2 WNT11 WNT5A WNT7A WT1 WWOX XAF1 XPO5 XRCC5 YAP1 YPEL3 ZBTB16 ZBTB18 ZBTB4 ZBTB48 ZBTB7C ZC3H10 ZDHHC2 ZFHX3 ZFP36 ZFP36L2 ZFP82 ZHX2 ZIC1 ZMYND10 ZMYND11 ZNF185 ZNF292 ZNF366 ZNF382 ZNF668 ZYX

Column: 13059_2020_1990_MOESM1_ESM.xlsx-Table_S23-Table_S23_List_of_Oncogenes_selected_from_protein_coding_genes_from_the_oncogene_Database_http_ongene_bioinfo-minzhao_org_index_html
Caption: the CellAge genes (p < 0.05, Fisher’s exact test with BH correction) (Additional file **1**)  Excel file containing Supplementary Tables S1-S48
Genes (692): ABL1 ABL2 ACOD1 ACTN4 ADAM28 ADAM9 ADGRF1 AFDN AFF1 AFF3 AGAP2 AGFG1 AGRN AHCYL1 AHI1 AIMP2 AKAP13 AKAP9 AKIRIN2 AKT1 AKT2 AKTIP ALDH1A1 ALK ANP32D AQP1 AR ARAF ARHGEF1 ARHGEF2 ARHGEF5 ARID3A ASCL1 ASPSCR1 ATF1 ATF3 AURKA AXL BAALC BAIAP2L1 BANP BARD1 BAX BCKDHB BCL11A BCL11B BCL2 BCL2A1 BCL2L1 BCL2L12 BCL3 BCL6 BCL9 BCL9L BCR BIRC2 BIRC3 BIRC5 BLK BMI1 BMP7 BOC BRAF BRD4 BRF2 CABIN1 CAMK1D CAPG CARD11 CAV1 CBFB CBL CBLB CBLL1 CBX7 CBX8 CCDC28A CCDC6 CCN2 CCN4 CCNB1 CCNB2 CCND1 CCNE1 CCNL1 CD24 CDC25A CDC25C CDC5L CDC6 CDH1 CDH17 CDK1 CDK14 CDK4 CDK5R2 CDK6 CDK8 CDKN1A CDKN1B CDKN3 CDON CDX2 CEACAM6 CENPW CEP43 CFLAR CHD1L CHIC1 CHL1 CIP2A CKS1B CMC4 CNR2 CNTN2 COPS3 COPS5 CREB1 CRK CRKL CRLF2 CROT CRTC1 CRYAB CSF1 CSF1R CSF3 CSF3R CSNK2A1 CSNK2A2 CT45A1 CTBP2 CTNNB1 CTNND2 CTSZ CTTN CUL4A CUL7 CUX1 CXCL1 CXCL2 CXCL3 CXCR4 CYGB CYP24A1 DAXX DCD DCUN1D1 DDB2 DDHD2 DDIT3 DDX6 DEK DIS3 DLX5 DNPH1 DPPA2 DPPA4 DSG3 DUSP12 DUSP26 E2F1 E2F3 E2F5 ECHS1 ECT2 EEF1A1 EEF1A2 EEF1D EGFR EIF3E EIF3I EIF4E EIF5A2 ELAVL1 ELF4 ELK1 ELK3 ELL EML4 EMSY EN2 ENTPD5 ENTREP3 EPCAM EPHA2 EPS8 ERAS ERBB2 ERBB3 ERBB4 ERG ERGIC1 ERVW-1 ESPL1 ETS1 ETS2 ETV1 ETV3 ETV4 ETV6 EVI2A EVI5 EWSR1 EZH2 FASN FDPS FES FEV FEZF1 FGF10 FGF3 FGF4 FGF5 FGF6 FGF8 FGFR1 FGFR2 FGFR3 FGFR4 FGR FHL2 FIP1L1 FLI1 FLT3 FNDC3B FOS FOSL1 FOXA1 FOXG1 FOXM1 FOXO1 FOXP1 FOXQ1 FRAT1 FUBP1 FUS FYN FZD2 GAB2 GALNT10 GALR2 GATA1 GATA6 GFI1 GFI1B GLI1 GLI2 GLI3 GLO1 GMNN GNA12 GNA13 GNAI2 GNAQ GNAS GOLPH3 GOPC GPAT4 GPM6A GPM6B GPR132 GREM1 GRK3 GRM1 GSK3A HAS1 HAX1 HDAC1 HDGFL2 HES6 HHEX HLF HMGA1 HMGA2 HMGN5 HNRNPA1 HOXA1 HOXA9 HOXD13 HOXD9 HRAS HSPA1A HSPA4 HSPA5 HSPB1 ID1 ID2 IDH1 IFNG IGF1R IGF2 IGF2BP1 IKBKE IKZF1 IL7R ILK INPPL1 INTS1 INTS2 INTS3 INTS4 INTS5 INTS7 INTS8 IRF2 IRF4 IRS2 IST1 ITGA3 ITK JAK1 JAK2 JUN JUNB JUND JUP KAT6A KDM2A KDM4C KDM5B KIF14 KIT KLF2 KLF4 KLF5 KLF6 KLF8 KMT2A KRAS KSR2 LAMTOR5 LAPTM4B LCK LCN2 LDHB LEF1 LETMD1 LHX1 LIN28A LIN28B LMO1 LMO2 LMO3 LMO4 LMX1B LSM1 MACC1 MACROD1 MAF MAFA MAFB MAGEA11 MALT1 MAML2 MAP3K7 MAP3K8 MAPRE1 MAS1 MBD1 MCC MCF2 MCF2L MCL1 MCTS1 MDM2 MDM4 MECOM MEF2C MEFV MEIS1 MERTK MET MFHAS1 MFNG MIEN1 MITF MLANA MLLT1 MLLT11 MLLT3 MMP12 MMS22L MN1 MNAT1 MOS MPL MPST MRAS MRE11 MRTFB MSI1 MST1R MTCP1 MTDH MTOR MUC1 MUC4 MYB MYC MYCL MYCN MYD88 NAAA NANOG NBPF12 NCOA3 NCOA4 NECTIN4 NEDD4 NEDD9 NET1 NFIB NFKB2 NINL NKX2-1 NME1 NOTCH1 NOTCH4 NPM1 NRAS NSD1 NSD2 NSD3 NTRK1 NTRK3 NUAK2 NUP214 NUP98 NUTM1 OLR1 OTX2 PA2G4 PADI2 PAK1 PAK5 PARK7 PARM1 PATZ1 PAX2 PAX3 PAX4 PAX8 PBK PBX1 PBX2 PCLAF PDGFA PDGFB PDGFRA PDGFRB PDZK1IP1 PELP1 PIGU PIK3CA PIK3R1 PIM1 PIM2 PIM3 PIR PITX2 PIWIL1 PLAC8 PLAG1 PLAGL2 PLK1 PLXNB1 PML PPARG PPM1D PPP1R10 PPP1R13L PPP1R14A PPP2R1A PRAME PRDM10 PRDM12 PRDM13 PRDM14 PRDM15 PRDM16 PRDM6 PRDM8 PRDM9 PRKCA PRKCE PRKCI PRMT5 PSIP1 PSMD10 PTCH1 PTCH2 PTK2B PTK7 PTMA PTP4A1 PTP4A2 PTP4A3 PTPN11 PTTG1 PTTG1IP PTTG2 RAB11A RAB18 RAB22A RAB23 RAB8A RAC1 RAF1 RALGDS RAP1A RARA RASSF1 RBM14 RBM15 RBM3 RBMY1A1 REL RERE RET RFC3 RGL4 RGR RHO RHOA RHOC RING1 RINT1 RIOX2 RIT1 RNF43 ROCK1 ROS1 RPL23 RRAS RRAS2 RSF1 RUMY1 RUNX1 RUNX1T1 RUNX3 S100A4 S100A7 S100A8 SACK1D SAG SALL4 SART3 SATB1 SBSN SEA SEC62 SERTAD1 SERTAD2 SERTAD3 SET SETBP1 SETDB1 SFPQ SGK1 SIRT1 SIRT6 SIX1 SKI SKIL SKP2 SLC12A5 SLC3A2 SMO SMR3B SMURF1 SNAI1 SNCG SOX2 SOX4 SPAG9 SPARC SPATA4 SPI1 SPRY2 SQSTM1 SRC SREBF1 SRSF1 SRSF2 SRSF3 SRSF6 SS18 SSX1 SSX2 SSX2B STAT3 STIL STMN1 STRA6 STYK1 SUZ12 SWAP70 SYK SYT1 TAC1 TACSTD2 TAF1 TAF15 TAL1 TAL2 TALDO1 TBC1D1 TBC1D15 TBC1D3 TBC1D3C TBC1D7 TBX2 TBX3 TCF3 TCL1A TCL1B TCP1 TEC TFCP2 TFE3 TFG TGFB1 TGM3 THRA TKTL1 TLE1 TLX1 TMEM140 TMPRSS2 TNFRSF1B TNS4 TP63 TP73 TPD52 TPR TRAF6 TREH TRIB1 TRIB2 TRIM28 TRIM32 TRIM8 TRIO TRIP6 TSPAN1 TSPY1 TWIST1 TXN TYMS TYRP1 UBE2C UBE3C UCHL1 UHRF1 URI1 USP22 USP4 USP6 VAV1 VAV2 VAV3 VIM WAPL WNT1 WNT10A WNT10B WNT2 WNT3 WNT5A WT1 WWTR1 XCL1 XIAP YAP1 YBX1 YEATS4 YES1 YWHAG YWHAQ YWHAZ YY1 YY1AP1 ZBTB16 ZBTB7A ZFAND4 ZIC2 ZMYM2 ZNF217 ZNF268 ZNF703 ZNHIT6

Column: 13059_2020_1990_MOESM1_ESM.xlsx-Table_S24-Table_S24_Overlap_Between_CellAge_Inducers_of_CS_and_Oncogenes
Caption: the CellAge genes (p < 0.05, Fisher’s exact test with BH correction) (Additional file **1**)  Excel file containing Supplementary Tables S1-S48
Genes (31): AKT1 AR AXL BLK BRAF CAV1 CCND1 CDKN1A CDKN1B CXCL1 DDB2 E2F1 ETS1 ETS2 EWSR1 HDAC1 HRAS IFNG MAP3K7 OTX2 PIM1 PML PTTG1 RAF1 RUNX1 SOX2 SREBF1 SRSF1 SYK TP63 TRIM28

Column: 13059_2020_1990_MOESM1_ESM.xlsx-Table_S25-Table_S25_Overlap_Between_CellAge_Inducers_of_CS_and_TSGs
Caption: the CellAge genes (p < 0.05, Fisher’s exact test with BH correction) (Additional file **1**)  Excel file containing Supplementary Tables S1-S48
Genes (53): ALOX15B BRD7 CAV1 CDKN1A CDKN1B CDKN1C CDKN2A CDKN2B CHEK1 DDB2 E2F1 EHF ERRFI1 ETS2 FBXO31 GATA4 GKN1 HDAC1 HEPACAM ID4 IGFBP3 IGFBP5 ING1 ING2 IRF3 IRF5 NDRG1 NINJ1 NOTCH3 NUAK1 PBRM1 PCGF2 PEBP1 PLA2R1 PML PRKCD PROX1 RB1 RNASEL RPS6KA6 RUNX1 SFN SIK1 SMARCB1 SOCS1 SPOP SYK TP53 TP63 TXNIP XAF1 YPEL3 ZFP36

Column: 13059_2020_1990_MOESM1_ESM.xlsx-Table_S26-Table_S26_Overlap_Between_CellAge_Inhibitors_of_CS_and_Oncogenes
Caption: the CellAge genes (p < 0.05, Fisher’s exact test with BH correction) (Additional file **1**)  Excel file containing Supplementary Tables S1-S48
Genes (34): AURKA BCL6 BMI1 CBX7 CBX8 CDK1 CDK4 CDK6 CIP2A CSNK2A1 DEK EZH2 FOS FOXM1 HSPA5 ID1 KDM5B MCL1 MYC NANOG PATZ1 PPM1D SGK1 SIRT1 SIRT6 SIX1 SNAI1 SRC TBX2 TPR TXN WNT2 WT1 YAP1

Column: 13059_2020_1990_MOESM1_ESM.xlsx-Table_S27-Table_S27_Overlap_Between_CellAge_Inhibitors_of_CS_and_TSGs
Caption: the CellAge genes (p < 0.05, Fisher’s exact test with BH correction) (Additional file **1**)  Excel file containing Supplementary Tables S1-S48
Genes (21): AKR1B1 ATM BRCA1 BTG3 CDK2AP1 CDK6 CSNK1A1 EPHA3 EZH2 FOXO3 HIVEP1 KL LATS1 LIMA1 MAP4K1 SIRT1 SIRT6 SMARCA4 VEGFA WT1 YAP1

Column: 13059_2020_1990_MOESM1_ESM.xlsx-Table_S33-Unnamed_1
Caption: the CellAge genes (p < 0.05, Fisher’s exact test with BH correction) (Additional file **1**)  Excel file containing Supplementary Tables S1-S48
Genes (25): AKT1 AR BAG3 BRCA1 BTRC CREBBP CSNK2A1 CTNNB1 EGFR EP300 ESR1 HDAC1 HDAC2 HSP90AA1 MDM2 MYC RB1 RUVBL2 SIRT1 SP1 SRC TP53 TRIM28 UBC UBE2I

Column: 13059_2020_1990_MOESM1_ESM.xlsx-Table_S33-Unnamed_2
Caption: the CellAge genes (p < 0.05, Fisher’s exact test with BH correction) (Additional file **1**)  Excel file containing Supplementary Tables S1-S48
Genes (25): AKT1 AR BRCA1 CREBBP CSNK2A1 CTNNB1 EGFR EP300 ESR1 HDAC1 HDAC2 HSP90AA1 HSPA8 MDM2 MYC PML RB1 RELA SMAD3 SP1 STUB1 TP53 UBC UBE2I VCP

Column: 13059_2020_1990_MOESM1_ESM.xlsx-Table_S33-Unnamed_3
Caption: the CellAge genes (p < 0.05, Fisher’s exact test with BH correction) (Additional file **1**)  Excel file containing Supplementary Tables S1-S48
Genes (25): CCND1 CCND2 CCND3 CDK4 CDK6 CDKN2A CDKN2D CREBBP DNMT1 E4F1 EGR1 MAGEA2 MAPK1 MAPK7 MDM2 MDM4 PHB1 RAF1 RB1 RNF4 SIRT1 SMAD3 SMARCC1 SP1 ZBTB2

Column: 13059_2020_1990_MOESM1_ESM.xlsx-Table_S36-Table_S36_Genes_in_each_of_the_19_clusters_from_the_CellAge_RNA-seq_co-expression_network
Caption: the CellAge genes (p < 0.05, Fisher’s exact test with BH correction) (Additional file **1**)  Excel file containing Supplementary Tables S1-S48
Genes (316): ABHD1 ACTL7B ADAMTS17 ADIG AGAP5 AGAP9 AGBL2 AHCTF1 AKAP3 AKAP4 AKNAD1 AKR1E2 ANKRD30B ANKRD53 ASXL3 ATP7B AXDND1 BANF2 BNIP5 C10orf120 C10orf62 C10orf90 C11orf42 C11orf71 C12orf56 C19orf44 C1orf141 C1orf94 C20orf141 C21orf140 C22orf31 C2orf78 C3orf22 C7orf33 C9orf50 CABS1 CAGE1 CALR3 CAPZA3 CCDC136 CCDC179 CCDC188 CCDC196 CCDC197 CCDC33 CCDC54 CCDC63 CCDC87 CCIN CCN6 CCNT1 CD163L1 CDRT4 CFAP107 CFAP141 CFAP221 CFAP276 CFAP97D1 CHD5 CIBAR1 CKAP5 COX8C CPA5 CPAP CRISP2 CSTL1 CTAGE1 CTNS CYLC2 CYP39A1 DCAF1 DHX57 DKKL1 DNAH14 DNAH6 DNAJB7 DNAJB8 DNAJC18 DRICH1 DUSP21 DYRK1B DYRK4 EFCAB12 EFCAB13 ELOA2 ENAM ERICH2 ERICH6 ERLN ETNK2 EVX2 FABP9 FAM181A FAM209A FAM209B FAM221B FAM81B FANCD2OS FANK1 FARP2 FBXO24 FBXO39 FER1L5 FHAD1 FIMP1 FKBP7 FNDC11 FNDC8 FSCB FTMT GALNT8 GALNTL5 GARIN1A GARIN1B GARIN2 GARIN3 GARIN4 GARIN6 GIGYF2 GOLGA6A GOLGA6B GOLGA6L2 GOLGA6L7 GOLGA8Q GPR135 GPR18 GSG1 GTSF1L H2AP HCN4 HERPUD2 HHIPL2 HMGB4 HSPA1L IGSF23 IL21 IQCF1 IQCF3 ISG20L2 ISLR2 ITFG2 IZUMO1 JRKL KNCN KRT33A LIAT1 LMNTD1 LMNTD2 LOXHD1 LRRC27 LRRC37A3 LRRC37B LRRC52 LRRC63 LRRC71 LRRC74A LRRC8C LRRC9 LRRD1 LRRIQ1 LRRIQ4 LRTM3 LTN1 MC5R MEIOC MEX3B MISFA MOCS3 MOSPD3 MS4A14 MS4A6E NEK5 NPIPB6 NPIPB7 NSUN4 OAZ3 ODF1 OR11A1 OR1C1 OR2H1 OR2H2 PACRG PFN3 PGK2 PMFBP1 POU2AF3 PPM1J PRM1 PRM2 PROCA1 PRR30 PRSS37 PRSS51 PRSS55 QRICH2 RAD21L1 RARA RFPL3 RGPD3 RGPD4 RGPD8 RGS22 RNF133 RNF148 RNF151 RSPH14 S1PR2 SATL1 SAXO4 SAXO5 SCNN1D SH3GL3 SLC25A41 SLC35G3 SLC36A3 SLC38A7 SLC4A8 SLFNL1 SMIM2 SNX13 SOFU1 SOX30 SPACA3 SPACA4 SPACA9 SPAG17 SPAG4 SPATA12 SPATA18 SPATA19 SPATA3 SPATA31A6 SPATA31D1 SPATA31F1 SPATA31F3 SPATA32 SPATA6 SPATA7 SPATC1 SPEM1 SPEM2 SPESP1 SPMIP10 SPMIP3 SPMIP4 SPMIP8 SPPL2C SPZ1 SRRM1 SRRM5 SSMEM1 ST6GALNAC2 STARD9 STK32C STPG1 TBATA TBC1D26 TBC1D28 TCP10L TCP11 TEKT2 TEKT3 TEX35 TEX44 TEX46 TEX53 TLR3 TMCO2 TMCO5A TMEM191C TMEM239 TMEM31 TMIGD3 TNP1 TNP2 TPPP2 TRIM17 TRIM36 TRIM42 TRMT5 TRPC1 TSKS TSNAXIP1 TSPAN16 TSSK6 TTLL10 TTLL5 TTLL6 TTLL8 TUBA8 TXNDC2 TZMP1 UBE2U UBQLN3 UBQLNL UNC79 USP25 USP6 USPL1 VN1R2 VWA3B ZBED8L ZC3H10 ZC3H11D ZFC3H1 ZNF165 ZNF345 ZNF382 ZNF396 ZNF474 ZNF475 ZNF578 ZNF646 ZNF683 ZSCAN20 ZSWIM9

Column: 13059_2020_1990_MOESM1_ESM.xlsx-Table_S36-Unnamed_1
Caption: the CellAge genes (p < 0.05, Fisher’s exact test with BH correction) (Additional file **1**)  Excel file containing Supplementary Tables S1-S48
Genes (361): ABCA2 ACSL6 ACTL6B ADCY1 ADGRA1 ADGRB1 ADGRB2 ADGRB3 ADGRL1 AGAP2 AGBL4 AMER2 AMER3 AMPH ANK2 AP3B2 APBA1 APBA2 APBB1 APLP1 AQP4 ARHGEF9 ARNT2 ASIC2 ASTN1 ATCAY ATL1 ATP1A2 ATP1A3 ATP2B2 ATP2B3 ATP6V1G2 ATP8A2 B3GAT1 BMERB1 BSN C11orf87 C1orf216 C2CD4C C2orf80 CA11 CACNA1B CACNG2 CACNG3 CACNG7 CACNG8 CADM2 CADM3 CADPS CALY CAMK1G CAMK2A CAMK2B CAMK2N2 CAMKV CASKIN1 CBARP CBLN2 CCDC184 CDH20 CDK18 CDK5R1 CDK5R2 CELF3 CELF4 CELF5 CEND1 CHADL CHL1 CHN1 CLIP3 CLSTN3 CLVS2 CNDP1 CNIH2 CNKSR2 CNP CNTN2 CNTNAP4 CNTNAP5 CPLX1 CPLX2 CPNE6 CREG2 CRMP1 CSMD2 CSRNP3 CTNNA2 CTNND2 CYP46A1 DAAM2 DBNDD2 DCLK1 DIRAS2 DISP2 DLG4 DLGAP2 DLGAP3 DNM1 DOK6 DPP6 DRP2 DTNA DUSP8 DYNC1I1 ELAVL3 ELAVL4 ELFN2 ELMOD1 ENC1 EPHA5 FAIM2 FAM107A FAM131A FAM131B FAM163B FAXC FBLL1 FBXL16 FEZ1 FRMPD4 FRRS1L FXYD7 GABBR1 GABRA3 GABRA5 GABRG1 GABRG2 GALNT17 GALNT9 GAP43 GDAP1L1 GDI1 GFAP GNAO1 GNAZ GNG3 GOLGA7B GPM6A GPR12 GPR162 GPR37L1 GPRC5B GPRIN1 GRIA2 GRIA4 GRIN1 GRM3 HAPLN2 HECW1 HEPACAM HPCAL4 HSD11B1L HTR1A HTR3B HYDIN IGSF21 INA IQSEC2 IQSEC3 JPH4 KCNC1 KCNC2 KCNH1 KCNIP4 KCNJ10 KCNJ4 KCNQ2 KCNS2 KCNT1 KCTD16 KIF1A KIF3C KIF5A KIF5C KNDC1 KSR2 LGI1 LGI3 LHFPL4 LINGO1 LMTK1 LMTK3 LONRF2 LRFN2 LRRC4B LRRTM2 LSAMP LY6H LZTS3 MAG MAGEE1 MAGEE2 MAGI2 MAP2 MAP3K10 MAP6 MAPK10 MAPK8IP1 MAPK8IP2 MAPRE3 MAPT MAST1 MCF2L2 MGAT5B MOG MPPED1 MYT1L NAP1L2 NAP1L3 NAP1L5 NAPB NBEA NCDN NCS1 NFASC NGEF NLGN3 NMNAT2 NOVA1 NOVA2 NPTXR NRG3 NRSN1 NRXN1 NRXN2 NRXN3 NSG2 NTSR2 NUAK1 NYAP1 OLFM1 OLIG1 OLIG2 OMG OPALIN PACSIN1 PAK3 PAK5 PCLO PDZD4 PGBD5 PGM2L1 PHF24 PHYHIP PIANP PLPPR4 PLPPR5 PNMA2 PNMA8A PNMA8B PPP2R2C PRKAR1B PRR18 PRRT2 PSD PSD2 PTPN5 PTPRT RAB3A RAB3C RAB6B RALYL RBFOX1 RBFOX3 REEP2 RGS7 RIMS3 RIMS4 RNF112 RTN1 SCAMP5 SCN2A SCN2B SCN3B SCN8A SCRG1 SEC14L5 SEPTIN3 SEPTIN5 SEZ6 SEZ6L SEZ6L2 SH3GL2 SHANK1 SHC3 SHISA7 SLC12A5 SLC1A2 SLC1A3 SLC22A17 SLC25A18 SLC4A10 SLC6A1 SLC6A17 SLC6A7 SLC8A2 SLITRK1 SNAP25 SNAP91 SNCB SNPH SNTG1 SOX8 SPRYD3 SPTBN4 SRGAP3 SRRM4 ST8SIA3 STMN2 STMN3 STMN4 STX1B STXBP1 SULT4A1 SV2A SVOP SYBU SYN1 SYN2 SYN3 SYNGR1 SYNGR3 SYNPR SYT1 SYT3 SYT4 SYT5 TAGLN3 TBR1 TLCD3B TMEM130 TMEM145 TMEM151A TMEM151B TMEM179 TMEM196 TMEM235 TMEM240 TMEM35A TMEM59L TMOD2 TNR TPPP TRIM9 TSPYL4 TTBK1 TTC9B TTLL7 TTYH1 TTYH2 UBE2QL1 UNC13A UNC5A UNC80 VSNL1 VSTM2A VSTM2B VWC2L VXN ZDHHC22

Column: 13059_2020_1990_MOESM1_ESM.xlsx-Table_S36-Unnamed_2
Caption: the CellAge genes (p < 0.05, Fisher’s exact test with BH correction) (Additional file **1**)  Excel file containing Supplementary Tables S1-S48
Genes (80): ABLIM1 ACO2 ACTC1 ACTN2 ADCY5 ADPRHL1 ANKRD1 ASB11 ASB15 ATP2A2 CASQ2 CDIN1 CKMT2 CLIC5 CRYAB CSRP3 DUSP3 FBXO40 FGF12 FHL2 FHOD3 FITM2 GOT1 GPD1L HADHB HHATL HRC HSPB3 HSPB8 LDB3 LMOD2 LRRC10 LRRC2 MB MFN2 MLIP MLYCD MPC1 MYBPC3 MYH7 MYL2 MYL3 MYLK3 MYOM1 MYOM2 MYOZ2 NEBL NEXN NRAP OGDH PDE4DIP PDK2 PDLIM5 PKP2 PLCXD3 PLN POPDC2 PPM1K PPP1R12B PXDNL RBM20 RCAN2 RD3L SCN5A SGCG SLC25A4 SLC41A1 SLC4A3 SMPX SMYD2 SORBS1 SORBS2 SYNPO SYNPO2L TECRL TNNC1 TNNT2 TOM1L2 TPM1 TRIM55
